Paper: PMC11303742
Gene lists read by software from the paper's tables and supplementary files (Rummagene). Names were converted to human gene symbols, whatever the organism studied; row order is not kept.

Column: 41419_2024_Article_6915.nxml-Table_6-Name
Genes (11): FOSL2, FOS, DKK1, JUNB, GAPDH, FOSL1, BRD4, GATA1, JUN, JUND, FOXD1

Column: 41419_2024_6915_MOESM3_ESM.xlsx-Fig3_B-Unnamed_4
Genes (72): GABPA, NFKB1, FOXO3, ARID3A, ELK4, NR2F1, GATA2, PLAG1, TBXT, FOXA1, SOX10, FOXD1, JUN, USF1, SRF, MEF2A, NHLH1, PPARG, REST, ZNF354C, HINFP, MAX, ZEB1, EBF1, E2F1, NFYA, GATA3, SP1, CREB1, FOXC1, SPI1, HLF, TFAP2A, INSM1, NFIC, ESR1, HOXA5, NR4A2, ESR2, CEBPA, REL, BRCA1, SOX9, NFE2L2, FOXF2, SPIB, RELA, FOXI1, NFATC2, PBX1, HNF4A, YY1, ELF5, NKX3-1, NFIL3, HNF1B, IRF2, FEV, STAT1, HNF1A, RREB1, FOXL1, ETS1, CTCF, TEAD1, TP53, NR3C1, TBP, SRY, ELK1, RUNX1, IRF1

Column: 41419_2024_6915_MOESM3_ESM.xlsx-Fig4_H-Unnamed_0
Genes (17): PRKG1, DKK1, MBL2, UBE2D1, SLC16A9, CISD1, SGMS1, WASHC2A, A1CF, ASAH2, ZWINT, CSTF2T, ASAH2B, PCDH15, IPMK, TFAM, BICC1

Column: 41419_2024_6915_MOESM3_ESM.xlsx-FigS3_E-Unnamed_0
Genes (7): JUNB, FOS, FOSB, FOSL1, JUN, JUND, FOSL2

Column: 41419_2024_6915_MOESM4_ESM.xlsx-DEGs-Gene_name
Genes (1344): TRIM71, RASL10B, APCDD1, NKX2-2, DSC3, STON1, TLE6, ACVRL1, WNK3, CST1, ADAMTS10, UPP1, WRN, NR4A1, MX2, TNFSF13B, SYTL4, GAB1, TMEM47, TNS4, SOCS1, GJB6, S1PR3, KIF11, ZNF717, CAPN5, OLIG2, NKX2-5, DPYSL5, KLHL23, TGFBR3L, POU2F2, TRPM8, ANKRD20A1, PRRX2, ZXDC, TMEM63C, SLC44A1, ADGRL3, MPHOSPH10, DNAJC12, IKZF3, ZNF701, RAB39A, ZCWPW2, SCARA3, ESF1, CCDC88A, HAND1, LTBP1, HOXA1, CTHRC1, WT1, TPR, MPP2, PRR29, FOXQ1, SULF2, TUB, DHRS9, PAX5, NYAP1, TMEM179, MYLK, BICDL1, FMR1NB, FADS2, ZNF518A, GAGE13, SLFN5, HOXD13, MAGEB17, KRT4, ARHGAP31, BCL11A, KCNJ15, CNTLN, KCNG3, PLPBP, MEGF6, FYN, ST6GALNAC3, EMILIN3, OSBPL6, PKP2, LCN2, FLRT2, ZCCHC12, EXPH5, PDE10A, GAGE2A, TRO, FAM124A, SLC16A10, FZD6, ATAD2, MTUS1, MED12L, COLEC12, CDH17, SPDYC, BMF, ELOVL4, TMEM59L, PPP1R1C, DAW1, CADM2, PCDHA5, COL12A1, SH3TC2, KLRC3, TRPV6, ZNF718, C2CD4C, NICN1, SGCA, PDLIM4, MARCHF4, VCAN, LMF1, SIX2, SRPX, NCALD, SLC22A17, CCDC186, DAPK1, FRMD3, PDZD8, ZNF880, TRMT9B, PPIG, SESTD1, IRF8, LYNX1, FRAS1, BEND7, C1QL3, BTG2, CARD6, PATE4, SPOCD1, PRKAR2B, PNMA8A, GCNT1, SLC35F1, ZNF682, C6orf141, SKAP1, NAT16, GLDN, HDX, GABRA2, IGFBP2, IGSF10, OXTR, G0S2, CNTN2, OAS2, CD24, AQP3, AS3MT, COBL, PAPSS2, PLEKHH1, SYT1, PLAT, FGF2, IQGAP2, MAGEE1, MGLL, HMX3, ALOX5AP, KIF15, RGL1, VWDE, RTN1, EFHC2, ZNF418, NYNRIN, ZNF90, SLCO2B1, MTCL3, KCNT2, RAB36, COL22A1, DIO3, HTR1B, TRIB2, LRRC49, KRT19, SYNE3, FLNC, IFIT1, GDA, SCARF2, HSPA2, ALMS1, COL5A1, FAM131B, TMEM123, IFNLR1, CLCA1, ITGA4, IGDCC4, C1QL4, TNFAIP8, MICU3, OGDHL, RIPOR3, SPATA31H1, LURAP1, SRSF12, ALDH1A1, OSGIN1, MUC1, SPAST, SYNPO2, INTS10, UNC5C, LGALS3BP, IFITM3, POU3F2, WFIKKN1, KRTAP2-3, IL4I1, CEP41, PNPLA4, RBP7, RANBP2, CPA4, ZNF618, C14orf132, CSGALNACT1, C3orf80, LARGE1, CACNB4, GRK1, MIS18BP1, BTC, USP16, CREB3L3, JPH1, MMP14, ZHX2, CHRM3, RGS16, CNIH2, TGFA, AXIN2, HRNR, ZDHHC2, EHBP1, TAPBPL, PNPO, SLC2A12, C1orf21, MPZL3, HLA-DQB1, SMC2, CEACAM6, TRPC3, IL17REL, DRAXIN, TRPV2, NFKBIZ, PELI1, WDR5B, MNS1, PLTP, PTGIS, SLK, PRKCQ, KLHL6, HECTD2, SMC4, ACSL5, MAPK4, CCDC39, TUSC1, GPM6B, KIAA0040, LHX6, CCDC8, ECEL1, PINX1, GRIP1, BMP8B, CCDC144A, KLF14, KLHL3, LOX, C8orf82, MAML2, HAS2, ADAMTS7, GMIP, SPDEF, CD302, GPR156, NPEPL1, HAPLN1, PKIA, CENPF, SHC3, SIMC1, GRID1, HOXA6, MMP1, TMEM200C, ADGRF5, PRKCH, ASPM, PDGFRL, CLDN1, GPC6, ELAPOR2, ST3GAL5, RIMS1, HMCN1, PDE1B, KLF12, ZHX1, CPS1, WIPF3, CELF2, DACT2, KITLG, ZFHX4, KIF20B, ETAA1, MTARC1, LEF1, FLT4, LSM1, MAN1A1, ADAMTSL1, CRISPLD1, CRISPLD2, NAT1, PDE9A, MAP7D2, TENT5A, FPR1, SLC12A5, ADAMTS14, PPP1R3F, F3, SOX21, GYG2, FNDC1, NAP1L3, IFNL1, SDK2, ELFN1, RTKN, EVA1C, C2orf72, NUTM2G, P3H3, PLPPR2, GJB2, C10orf53, CD22, UBXN8, ATP6V0D2, SLC14A1, ADORA2A, OAF, SDC2, COL14A1, ARHGEF9, ASH2L, AMOT, FZD9, GOLGA8T, KRABD3, TRAF5, TIMP3, RASGRF2, CDH2, ACY1, BRCA2, ARID5B, PLSCR4, ASXL3, LTBR, FOXL2, KRT15, MKI67, PAK6, MTMR7, HGF, SH3RF3, TPD52L1, ZNF423, GRB7, ZNF793, ELOVL7, BRWD3, CYP2D6, FAM161A, SLC16A2, KCNH3, RADIL, RXFP4, GOLGA4, PADI2, SDK1, MYCBPAP, AUTS2, SGK1, FAM47E-STBD1, SLITRK5, ALPG, MAGEA12, NRL, MARK1, CDH4, SLC13A4, NEO1, MAGEA6, MOXD1, ZNF583, KLHL13, TNFSF10, OTUD7A, HECW1, LPAR2, NICOL1, CENPE, SLC12A8, DKK1, SMO, SSTR5, PLPP4, GLUL, CSAG3, CSF1, SYPL2, ICA1, ASAH1, TUBB4A, FHOD3, ADGRL2, ZNF829, ASB16, SLC16A14, DAGLA, MSX2, CCDC89, LRRC4, PABPC4L, F2RL2, FBXO44, CEP290, SLC8A1, YPEL2, CCDC169, SLIT2, GRID2IP, TMIE, SGSM1, FOXP1, TBC1D30, BICC1, PTPRO, OASL, IGDCC3, SYTL5, ZNF22, PDE4D, ITGB8, ZNF559-ZNF177, CCL2, SPARC, ZNF626, PLK2, SLC26A1, KIAA0408, FZD2, PKP1, PRICKLE1, BEX4, SCG2, GPIHBP1, COL16A1, SPTSSB, CYB5R2, DAAM2, SLITRK3, SANBR, ARHGDIG, LY6E, HELLS, AMPH, MEIS1, SGO2, ANK2, FBXL16, FRRS1L, GINM1, PROSER2, DIPK2A, MYH3, BACH2, SDR16C5, COCH, PLA2G4A, RASGEF1A, OLR1, CD69, PCDH17, IKBKE, ADAT2, SYDE2, GTSF1, C5, PDK4, RANBP17, ZNF714, MYPOP, TMEM86A, DTNA, RND2, NOVA2, RIMBP3C, RPH3A, IGSF3, ACOT4, DSE, PTPRH, PKHD1L1, GALNT13, WDR17, KCNH7, GABRB1, VPS37A, SLC4A4, ANKRD12, TWIST1, MAF, CBLB, PCGF5, PKIB, CCDC3, HPGD, CCDC25, RSAD2, GHR, HNMT, GPR37, LIPG, DISP2, CORO2B, ZNF433, NEDD8-MDP1, ADARB2, PCDHGA3, ABCG2, INA, PTCH1, HLA-F, CERKL, INSYN2B, SLC16A7, FLG, GAGE12G, NPTX1, STMN3, MIEF2, SFRP1, PHYHD1, STXBP5, ZNF85, EFEMP1, EPHA5, EGLN3, THSD7A, RNFT1, FLRT3, ADGRF4, CCIN, CXCR4, HOXA10, AGMAT, CHAC2, SLC1A4, RAET1G, TMEM65, CGREF1, KRR1, MYO5C, ETNK2, KSR2, LTN1, HLA-DOA, FN1, IL33R, FAM111B, FOXO1, ANKS1B, IL11, DHRS2, C2, DACH1, ADCK1, TMOD1, DND1, SLC2A9, SLC20A1, PRXL2A, NATD1, COL13A1, ST8SIA6, OPRD1, MSR1, XAGE1B, CCNO, EXOC6, NRG1, MICOS10-NBL1, TMEM229B, HMGN5, STK26, UCN2, SPP1, DOK1, RTL1, MAST4, HOXA9, FAM174B, AP1M2, CAMK1D, MEST, PDE4B, SYK, CYP4X1, CPOX, ERLIN2, VEGFC, HSFX1, DDR2, MCAM, NLGN1, NUDT10, SGIP1, TINAGL1, CKMT1A, FGFR1, RGPD5, FEZ1, TSLP, CEACAM19, MAP9, KLRG2, RBP4, COL2A1, PLA2G7, GAL, ACSL4, WNK4, PAXBP1, RHBDL2, TSPAN18, PTX3, PPP2R2B, SNCB, DLL4, NOC3L, SLCO1B3, GABRB3, MXRA8, PLEKHA7, PRKG1, SELE, DDIT4, SHH, A2M, PAX3, GAGE12F, CACNA1H, CDKN2B, BAG4, PTPRM, GNG4, IRS4, ZDHHC11B, TRIM2, SYN1, TMEM255B, TRAM1L1, PROKR1, GJB3, SCN5A, DUSP4, CAND2, NDNF, CFAP95, HHIPL1, MAGEA3, LHFPL3, ARHGEF16, MYO7A, MSI1, HOXA13, HBQ1, MITF, C16orf46, APP, NPR3, ISY1-RAB43, PDZRN3, HS3ST3A1, MYH15, SNPH, FOXB1, CXCL2, RAD50, PGCKA1, NUP62CL, KRT17, SFMBT2, SCD, TMCC3, RBM20, INKA1, PITX2, MARCKS, SESN2, ISL2, MUC4, GPRC5C, TMEM170B, SLC6A15, PRICKLE2, TNFSF4, ADAM23, SLC1A3, AOX1, EIF5B, GIPC3, ALDOC, OSR2, MAFF, ABRACL, INPP5J, GPC3, SELPLG, GPR158, USP34, LSAMP, RASEF, CDH3, HOXB13, NUP210, GABRA3, DQX1, GYPC, UTP23, FBN2, SEMA4G, SCN9A, TGFBI, MAK16, HDGFL3, ERVMER34-1, SERPINF1, LRP1B, FFAR1, KIF21B, TNC, MAGED4, ITGA11, SLITRK1, SCN3A, RASGEF1B, OSR1, PYCR3, C17orf107, IFITM1, GPD1L, ERC2, CSF2, NKAIN4, TNNC1, PELI2, RTL5, PPP1R14C, NKX6-2, MYO3B, GREM1, VNN2, TMT1B, SLF2, GBP3, VIPR1, PODXL, PCDH10, GAL3ST1, TNFRSF6B, ZNF860, RAPGEF5, CLIC3, UST, HOXA5, WDR97, AGTR1, RPRM, KCNQ1, CATSPER1, GABPA, TRNP1, TP53I11, FOSB, CCDC181, CFAP73, STAMBPL1, PCDHGA12, ASB4, ZNF528, TGFBR3, DMC1, FGFBP3, NEBL, ALDH1A2, PRRT4, ATP10A, GLIPR2, TMEM168, XAGE1A, FBN1, NR4A3, OPRL1, AMY2B, PDE3A, DENND3, PON3, NSD3, SNCA, LEPROTL1, CAMSAP3, MAGEA2, CHRNA4, SYNE2, AKR1E2, UGT8, TSC22D4, EMB, ATP6V1B2, NDRG2, PPM1K, UFSP1, CD58, RAC2, AGPAT5, SRBD1, HOXB2, COL3A1, PARM1, TFCP2L1, PLIN4, ARNT2, ANK3, PRDM8, ELAPOR1, EYA1, ELAVL2, SACS, SLC39A10, PLCH1, SAXO4, PLA2R1, ANTXR1, ZNF253, PDE2A, LPCAT2, DDX21, NXPH3, AGFG2, CTAG2, SH2D2A, APBB1IP, PCDHB10, INAVA, MUC5B, IFIT2, CKMT1B, PSG1, CST4, CPM, PHGDH, KIT, CDK18, FRAT1, ATF3, GUCY1A2, PTGER1, TMTC1, DSC2, CCDC180, COL25A1, PRSS12, MRPL39, TRIP11, SYT5, SHROOM3, SLC25A21, KRT75, FOXG1, TXNIP, TRIM34, ZNF608, PAX6, ZNF486, ZNF117, SPATC1L, ARHGAP22, RRAD, ITPRIPL1, BSCL2, SEL1L3, DDX60, RAB11FIP1, ARC, CPNE1, MSX1, NEFL, RHOBTB1, CPLANE2, SLFN11, SLAIN1, SLC7A8, C1orf226, HTR7, S100P, SPON1, FHL1, CILP2, LAMA4, GRINA, RUBCN, SORBS2, ABCB1, HR, PCDHGB5, KIF14, GAGE1, MXRA5, ARMH4, PXDN, MTMR8, S1PR1, BCAS1, PLCXD3, COBLL1, PSTPIP2, PERP, AASS, GABRD, ESPN, NTF4, TMEM40, AK5, ANXA3, CBX4, SMAD6, MAGEA2B, ABCA1, ENTREP2, VNN1, SH3GL3, ZSCAN10, DLGAP3, CD70, FKBP7, TSPYL5, GNB4, HOXD9, MMP19, MATK, ERBB3, UTRN, DLG3, MAFB, CYP1A1, SGPP2, FGF18, CREB3L1, MAP7, MAGEA1, ZNF280B, CCDC88C, UGT3A2, FMN2, VSIR, ZNF711, ANKRD26, BMPR1B, TRPM2, BCAT1, B4GALNT3, ARHGAP18, ZFTRAF1, RIMS2, PDLIM3, HBP1, NELL2, ACSBG1, RRAGD, GRAMD1B, PLCB4, NPTX2, ERICH1, ACTRT3, SPDYE11, OAS1, UPK1B, FZD7, GAS1, MYRIP, CCKAR, PTGFRN, WNT4, TNFRSF1B, DNAAF19, PLEKHG4B, NEFM, KRT32, ZNF577, COL6A2, TM6SF1, P2RY1, TCHH, LXN, EPB41L3, CNTNAP2, ZEB1, LRRCC1, SESN3, IFIT3, KRT80, TMEM121, NIPBL, TMEM106B, AADAC, PCDHGA2, GPX3, LRATD2, SFR1, MAFA, HERC5, HPCAL4, SCN2A, ARHGAP24, BANK1, TLL1, RGPD3, TMEM117, PDPN, ADGRB1, CAMK2N2, KLHDC7B, VGLL3, CECR2, HOOK3, MYO10, UBQLNL, FREM2, SLC22A15, GNA15, EN1, MFSD6, ADGRF1, DACT1, CDCA2, PSD3, DMKN, BMP4, ESCO2, WDR31, TMEM171, BARX2, ANKRD18A, CREG1, COL5A2, GPR27, GABRA4, CDKN2A, DPF1, VAV3, PCM1, RTN4RL1, BEX1, NMU, ZYG11A, NCKAP5, HOXA4, LRCH2, ALDH3A1, RBM11, CNRIP1, TMEM151B, CA2, SNURF, POFUT3, AKAP7, RAP1GAP, SPTLC3, SPINT1, SALL2, ILDR2, ADGRB3, SPOCK1, PLXNA2, TMF1, GABRQ, CXXC4, CES4A, ZBTB22, TNFRSF9, DYSF, TENM2, MCEE, NHS, NKX6-1, CRLF2, SEC14L4, ACOT12, CDA, EVA1A, KIF13B, CYP39A1, POU4F1, ZNF25, TBX2, CALHM5, SH3TC1, STEAP2, MT1A, LRRC61, TMEM178B, IFI44, CIMAP1B, LAMA3, NDP, HOXD10, SMOC1, DLC1, PTPRG, RAB43, VPS13A, DNAH3, HES2, NSUN7, UCHL1, GFPT2, CD163L1, ZNF439, SP9, CCND2, CAMK2N1, PROC, REPS2, SCEL, APBA2, MLLT11, PAX2, FAM50B, IFNL2, KDR, HCRTR2, IGF2, CLDN7, TUSC3, LDOC1, TBC1D2, GUCY1B1, ZNF223, ITPR2, TNFSF9, CD14, CNNM1, FGF14, PRTG, PBK, KLHDC9, GOLGA8Q, NACAD, FBLL1, ADD2, GAGE2E, GNAI1, LAMB3, GAS7, AFAP1L2, FXYD1, CXCL8, COL1A1, RIF1, CATSPER2, SAMD5, ANKRD18B, FRMD4B, NHSL2, SERPINB2, NTN1, DEPP1, MYO5B, MGST1, SLC30A1, ADAM9, VPS37D, MTRF1L, NRP2, PLCXD2, KIAA1755, ATRX, CSAG1, LY6K, NRN1, GFOD1, NEU1, DLX5, HHIPL2, CACNG4, ALPK1, STRA6, HLA-DPA1, ACADSB, ZNF568, GCFC2, PNMA6A, TNFAIP2, PGBD5, TNFRSF10D, PAGE5, CDX2, EN2, CNTN1, COL6A3, PIK3IP1, TNK2, CXCL3, SACK1B, ESPNL, EYA4, EHD3, ANKH, CYFIP2, SNRPN, C3orf62, PDIA2, SLC38A4, MAGEC2, GRAMD2B, RNF150, PBX1, MOCOS, SLC38A3, B3GNT9, FRMD4A, NCMAP, LPAR3, ARMC3, CDC42EP5, CDH10, ZNF503, HOOK1, XKR9, GABBR2, LYPD1, CCL5, VANGL2, PHLDB2, DDHD2, NEGR1, DCTN6, COXFA4L3, FILIP1L, EPHB6, F13A1, ZNF638, ZNF665, ABTB1, MOCS1, CGNL1, CLDN10, IFNL3, STON2, JPH3, SALL1, ZNF649, RGPD8, LRRC4B, WIPF1, TSHZ3, EDIL3, DUSP1, ZNF737, NOS1AP, ASB2, LRP2, HOXD11, DTX3L, CPLX1, DOCK5, GFI1, BTBD6, SEMA3A, PAIP2B, NFASC, CRACDL, SH2D4A, CALCB, GPRIN2, EMILIN2, PER3, ZNHIT6, ALKAL1, RTBDN, LHX1, PCDHB8, CREM, TRIP6, CPVL, GLI3, BEND4, TIPE3, LTBP2, CACNA1D, NKX2-1, PSCA, EHHADH, TWIST2, IFIH1, SLC16A9, HELZ2, CACNA1G, GMPR, SLC43A1, GALNT6, COL7A1, ZNF536, PYGO1
